Paper: PMC11135829 (part 1 of 2)
Source: Rummagene, which extracts columns of genes from supplementary tables. Genes are given as human symbols even where the study used another organism, and not in the table's order.

Column: KAUP_A_2281128_SM6076.xlsx-proteins_HIV_seq_and_humanDB-Unnamed_3
Genes (2029): AAMDC AAR2 AARS2 AATF ABCA6 ABCC1 ABCD3 ABCE1 ABCF1 ABHD12 ABI3 ABRAXAS1 ACAD11 ACADM ACADSB ACAP2 ACAT1 ACAT2 ACIN1 ACLY ACOT13 ACOT8 ACSL3 ACTA1 ACTB ACTG1 ACTL6A ACTN4 ACTR1A ACTR1B ACYP1 ADAMTS16 ADAR ADD1 ADGRL3 ADI1 ADO ADPRH AFG3L2 AGK AGTPBP1 AHI1 AHSA1 AIFM1 AIMP1 AIMP2 AIP AKAP8L ALB ALDH18A1 ALDH1A2 ALDH1L1 ALDH1L2 ALDOA ALKBH5 ALX1 ALYREF AMOT AMPD2 ANK3 ANKFY1 ANKRD12 ANKRD26 ANKRD36C ANP32A ANP32B ANP32E ANXA1 ANXA2 AP1B1 AP2A2 AP2B1 AP2S1 AP3B1 AP3D1 AP3S1 APEX1 API5 APLP2 APOD APOL2 ARCN1 ARF1 ARF3 ARF4 ARF5 ARF6 ARG1 ARHGAP24 ARID1A ARL1 ARL10 ARL11 ARL3 ARLN ARMC3 ARMC6 ARPC3 ARPC4 ASF1A ASL ASNS ASPH ATAD3A ATAD3B ATL3 ATOX1 ATP11B ATP12A ATP1A1 ATP1A3 ATP1B3 ATP2A2 ATP5F1A ATP5F1B ATP5F1C ATP5F1D ATP5IF1 ATP5ME ATP5MF ATP5MF-PTCD1 ATP5MG ATP5MK ATP5PB ATP5PD ATP5PF ATP5PO ATP6AP2 ATP6V1A ATP6V1G1 ATRX ATXN10 ATXN2L AZGP1 B3GALNT2 BABAM2 BACH1 BAG6 BANF1 BAZ1A BAZ1B BAZ2B BCAS2 BCKDHA BCKDHB BCKDK BCLAF1 BEND3 BEND4 BID BLMH BLOC1S2 BLTP2 BMP15 BMS1 BOLA2 BOP1 BRAT1 BRI3BP BRIX1 BSG BTF3 BTF3L4 BUB3 BUD23 BUD31 BYSL BZW1 C11orf68 C11orf98 C18orf54 C1QBP C2CD4C C3 C4A C6 C6orf120 C7orf25 C7orf57 C8orf33 CABCOCO1 CACNA1A CACNA1C CACNA1D CACNA2D1 CACYBP CAD CALCOCO1 CALD1 CALM2 CALML3 CALML5 CALU CAMK2D CAMSAP3 CAND1 CAND2 CANX CAPRIN1 CAPZA1 CAPZA2 CAPZB CASP14 CASR CBFA2T2 CBR1 CBX3 CBX4 CCAR1 CCAR2 CCDC124 CCDC18 CCDC47 CCDC86 CCDC97 CCER2 CCT2 CCT3 CCT4 CCT5 CCT6A CCT7 CCT8 CD2BP2 CD320 CDC123 CDC20 CDC42 CDC42EP1 CDC5L CDC73 CDCA5 CDCA8 CDH2 CDIPT CDK1 CDK11A CDK13 CDK16 CDK18 CDK5 CDK9 CDKN2A CDV3 CEBPD CEBPZ CELF1 CENPE CENPT CENPV CEP170 CETN2 CFAP20 CFAP210 CFAP99 CFL1 CFL2 CGGBP1 CGNL1 CHAMP1 CHCHD1 CHCHD2 CHCHD3 CHCHD4 CHD3 CHD4 CHERP CHID1 CHMP2A CHMP2B CHMP4B CHMP7 CHST3 CHTOP CIAO2B CIP2A CIRBP CISD1 CISD2 CISD3 CKAP4 CKAP5 CKB CKMT1A CKS1B CLASP2 CLN5 CLNS1A CLPB CLTC CMAS CMC1 CMC2 CNBP CNIH4 CNKSR3 CNN2 CNP COA3 COA6 COBL COIL COLGALT1 COMMD4 COMMD9 COPA COPB1 COPB2 COPE COPG1 COPG2 COPS2 COPS4 COPS8 COPZ1 COQ5 COQ8A COX17 COX4I1 COX5A COX5B COX6B1 COX6C COX7A2 COXFA4 COXFA4L2 CPB1 CPNE7 CPSF3 CPSF6 CPSF7 CPVL CRB1 CRIPT CRKL CS CSDE1 CSE1L CSNK1A1 CSNK2A1 CSNK2A2 CSNK2B CSRP2 CSTA CSTB CSTF1 CSTF3 CTCF CTNNA1 CTNNA2 CTPS1 CTSA CTTN CUL4B CUL7 CUTA CYB5R2 CYC1 CYCS CYFIP1 CYP19A1 CYP1A1 CYP46A1 DAD1 DAP3 DARS1 DAZAP1 DBN1 DCAF1 DCAF7 DCD DCTN1 DCTN2 DCTN3 DCTN4 DCTN5 DCTPP1 DCUN1D5 DDA1 DDB1 DDOST DDX1 DDX10 DDX17 DDX18 DDX20 DDX21 DDX23 DDX24 DDX27 DDX39A DDX39B DDX3X DDX42 DDX46 DDX47 DDX5 DDX50 DDX6 DEK DENND1B DENR DHCR7 DHRS7 DHRS7B DHX15 DHX16 DHX30 DHX36 DHX38 DHX9 DIABLO DIAPH1 DICER1 DIMT1 DIS3 DIS3L2 DKC1 DMD DNAAF5 DNAH10 DNAJA1 DNAJA2 DNAJA3 DNAJB1 DNAJB11 DNAJB12 DNAJB6 DNAJC10 DNAJC11 DNAJC13 DNAJC19 DNAJC7 DNAJC8 DNAJC9 DNALI1 DNM3 DNMT1 DNTTIP2 DOCK7 DPH6 DPM1 DPM3 DPYSL5 DRG1 DSC1 DSG1 DSG2 DSP DSTN DTNA DUSP12 DUSP4 DUT DYNLL1 DYNLRB1 EARS2 EBNA1BP2 ECPAS EDF1 EEF1A2 EEF1B2 EEF1D EEF1E1 EEF1G EEF2 EFHD1 EFTUD2 EGLN1 EGLN3 EHMT2 EID3 EIF1 EIF1AD EIF1AX EIF1B EIF2B1 EIF2B2 EIF2B3 EIF2B4 EIF2B5 EIF2S1 EIF2S2 EIF2S3 EIF3A EIF3B EIF3C EIF3D EIF3E EIF3F EIF3G EIF3H EIF3I EIF3K EIF3L EIF3M EIF4A1 EIF4A3 EIF4B EIF4E EIF4E2 EIF4G1 EIF4H EIF5 EIF5A EIF5B EIF6 ELAVL1 ELAVL2 ELOA ELOB ELOF1 EMC2 EMC4 EMC6 EMD ENAH ENO1 ENY2 EPRS1 EPS15 ERAL1 ERBIN ERH ERLIN2 ERP44 ESF1 ESYT2 EWSR1 EXOC1 EXOC3 EXOC5 EXOG EXOSC10 EXOSC2 EXOSC3 EXOSC4 EXOSC6 EXOSC7 EXOSC8 EXOSC9 EZR FAABTP FABP5 FADD FAF2 FAM120B FAM216B FAM32A FAM50A FAM76A FANCI FARSA FARSB FASN FASTKD5 FAU FBL FBXO21 FEN1 FEZ1 FHL1 FIP1L1 FKBP2 FKBP3 FKBP5 FLG FLG2 FLII FLNA FLNB FLOT1 FMR1 FOXG1 FRG1 FTH1 FTL FTSJ3 FUBP3 FUS FXR1 FXR2 FYCO1 G3BP1 G3BP2 GABARAPL2 GALK1 GALNTL5 GANAB GAPDH GAPVD1 GART GATAD2A GATC GBP5 GCDH GCLM GCN1 GDAP1 GDI1 GEMIN4 GEMIN5 GEMIN6 GEMIN7 GET4 GFER GGH GGT7 GIGYF2 GLB1 GLO1 GLRX GLRX3 GLRX5 GLUD1 GLYR1 GMDS GMPS GNAS GNG12 GNG4 GNL3 GNL3L GOLGA2 GOLGA6L2 GORAB GOT2 GPATCH11 GPD1L GPN1 GPN2 GPN3 GPS1 GPX4 GRHL2 GRID2 GRIP1 GRSF1 GRWD1 GSAP GSTK1 GSTP1 GTF2B GTF2F1 GTF2F2 GTF2H4 GTF2H5 GTF2I GTF3C3 GTF3C6 GTPBP1 GTPBP10 GTPBP4 GTSE1 H1-10 H1-2 H1-4 H2AC1 H2AC20 H2AC6 H2AZ2 H2BC1 H2BC15 H2BC21 H3C1 H4C1 HACD3 HADHA HADHB HAUS3 HAUS6 HAX1 HBA1 HBS1L HCFC1 HDAC2 HDGFL2 HDGFL3 HDHD5 HECTD1 HERC1 HEXIM1 HGH1 HIGD1A HKDC1 HLA-B HLA-C HMG20A HMGB1 HMGB2 HMGN3 HNRNPA0 HNRNPA1 HNRNPA2B1 HNRNPA3 HNRNPAB HNRNPC HNRNPCL4 HNRNPD HNRNPDL HNRNPF HNRNPH1 HNRNPH2 HNRNPH3 HNRNPK HNRNPL HNRNPM HNRNPR HNRNPU HNRNPUL1 HNRNPUL2 HOMER1 HOXD13 HP1BP3 HPRT1 HRH4 HRNR HSD17B10 HSD17B12 HSP90AA1 HSP90AB1 HSP90B1 HSPA1B HSPA4 HSPA4L HSPA5 HSPA6 HSPA8 HSPA9 HSPBP1 HSPD1 HSPE1 HSPH1 HTATSF1 HYOU1 IARS1 IBA57 ICE2 IDE IDH1 IDH2 IDH3B IFI16 IFIT5 IFT22 IFT81 IGF2BP1 IGF2BP2 IGF2BP3 IK IKBIP IL18RAP IL1R1 IL32 IL37 ILF2 ILF3 IMMP2L IMMT IMP3 IMP4 IMPDH2 INTS14 IPO11 IPO4 IPO5 IPO7 IPO8 IPO9 IQGAP1 IRAK1 IRS4 ISCA1 ISCA2 ISCU ITGA5 ITGB1 ITPK1 ITPKA ITPRIP IVD IVNS1ABP IWS1 JAK1 JUN JUP KARS1 KATNAL2 KBTBD7 KCNH4 KCNH8 KCTD13 KDM1A KDM5B KHDRBS1 KHSRP KIAA0753 KIAA1614 KIF14 KIF15 KIF23 KIF27 KIF2A KIF5B KLC1 KLHL17 KLK6 KNOP1 KPNA1 KPNA2 KPNA3 KPNA4 KPNA6 KPNB1 KRI1 KRR1 KRT1 KRT10 KRT13 KRT14 KRT16 KRT17 KRT18 KRT19 KRT2 KRT3 KRT31 KRT4 KRT5 KRT6A KRT6C KRT73 KRT75 KRT78 KRT85 KRT9 KRTCAP2 KTN1 L1TD1 LACTB LAMP2 LAMP3 LAMTOR4 LANCL2 LAP3 LARP1 LARP4 LARP7 LARS1 LAS1L LASP1 LBR LCN1 LDHA LDHB LENG1 LEO1 LEP LGALS2 LHX1 LIG3 LIMA1 LIMD2 LMAN1 LMNA LMNB1 LMNB2 LMO3 LPCAT1 LRPAP1 LRPPRC LRRC1 LRRC47 LRRC59 LSG1 LSM14A LSM14B LSM2 LSM3 LSM4 LSM5 LSM6 LSM7 LSM8 LTBP1 LTF LUC7L LUC7L2 LUC7L3 LYAR LYZ LZTFL1 MACROD2 MACROH2A1 MACROH2A2 MAGED2 MAGEF1 MAGEL2 MAGOH MAGOHB MAK16 MANF MAP2K2 MAP3K11 MAP4 MAP7 MAP7D2 MAP7D3 MARCKS MASP1 MAST1 MAT2A MAT2B MATCAP2 MATR3 MAZ MBD3 MBNL1 MCAT MCM2 MCM3 MCM4 MCM5 MCM6 MCM7 MCTS1 MCU MDC1 MDH2 MED15 MED30 MEPCE METAP1 METTL1 METTL13 METTL14 METTL16 MFAP1 MGARP MGST3 MICOS13 MIF MIMS1 MKI67 MLEC MMACHC MMGT1 MMS19 MOGS MON2 MORF4L2 MOV10 MPG MPHOSPH10 MRE11 MRGBP MRPL11 MRPL12 MRPL13 MRPL14 MRPL16 MRPL17 MRPL18 MRPL22 MRPL23 MRPL27 MRPL3 MRPL32 MRPL37 MRPL40 MRPL41 MRPL43 MRPL48 MRPL49 MRPL50 MRPL53 MRPL54 MRPL55 MRPL57 MRPL58 MRPS10 MRPS11 MRPS12 MRPS14 MRPS16 MRPS18B MRPS2 MRPS21 MRPS22 MRPS23 MRPS24 MRPS25 MRPS26 MRPS27 MRPS28 MRPS31 MRPS33 MRPS34 MRPS35 MRPS5 MRPS6 MRPS7 MRPS9 MRTO4 MSH2 MSI1 MSI2 MSRB2 MT-ATP6 MT-ATP8 MT-CO2 MT-ND3 MTA1 MTA2 MTCH2 MTDH MTHFD1 MTHFD1L MTHFD2 MTPN MTREX MUSK MVP MYBBP1A MYBPC1 MYH10 MYH11 MYH14 MYH9 MYL12A MYL6 NABP1 NACA NADK NAMPT NAP1L1 NAP1L4 NAPA NARS2 NASP NAT10 NBPF3 NCAPD2 NCAPG NCAPH NCBP1 NCBP2 NCBP2AS2 NCLN NCOA7 NCOR1 NCSTN NDUFA10 NDUFA11 NDUFA12 NDUFA13 NDUFA2 NDUFA3 NDUFA5 NDUFA6 NDUFA7 NDUFA8 NDUFA9 NDUFAB1 NDUFAF3 NDUFAF4 NDUFB1 NDUFB10 NDUFB11 NDUFB3 NDUFB4 NDUFB6 NDUFB7 NDUFB8 NDUFB9 NDUFC2 NDUFS1 NDUFS2 NDUFS3 NDUFS4 NDUFS5 NDUFS6 NDUFS7 NDUFS8 NDUFV1 NDUFV2 NEDD9 NEFM NELFB NEMF NFAT5 NHP2 NIFK NIP7 NIPA1 NIPSNAP1 NIPSNAP2 NKAPL NKRF NME1 NME1-NME2 NME3 NME4 NME5 NMRAL1 NNT NOB1 NOC2L NOC3L NOC4L NOL11 NOL6 NOLC1 NONO NOP10 NOP14 NOP2 NOP56 NOP58 NOSIP NPEPPS NPM1 NPM3 NRDC NSDHL NSF NSMCE3 NT5DC2 NTHL1 NTPCR NUBPL NUCKS1 NUCLEOLIN NUDT11 NUDT12 NUDT21 NUMA1 NUP107 NUP133 NUP153 NUP155 NUP160 NUP205 NUP35 NUP37 NUP43 NUP62 NUP85 NUP93 NUP98 NVL NXF1 OAS2 OAT OBI1 OBSCN OLA1 OPHN1 OR14J1 OR4D5 ORMDL1 ORMDL3 OSBPL8 OSGEP OSTC OTOF OTUB1 OTUD3 P2RX6 P4HA1 P4HB PA2G4 PABPC1 PABPC4 PABPN1 PAF1 PAH PAICS PAK6 PALM2AKAP2 PALS1 PAM16 PARD3 PARP1 PBDC1 PBK PBRM1 PC PCBP1 PCBP2 PCDH15 PCNA PCNT PCOLCE PCSK2 PDAP1 PDCD11 PDCD2 PDCD5 PDCD6 PDE12 PDE6D PDIA3 PDIA5 PDIA6 PDLIM1 PDLIM2 PDLIM3 PDLIM5 PDS5A PDS5B PDSS2 PEAK1 PELO PELP1 PET100 PFDN1 PFDN2 PFDN5 PFDN6 PFKFB3 PFKL PFKP PFN1 PFN2 PGAM5 PHAX PHB1 PHB2 PHF5A PHF6 PHGDH PHIP PHLPP2 PIGK PIGS PIN1 PIN4 PINX1 PIP PIP4K2C PKM PKP1 PKP3 PLEKHA8 PLOD1 PLS3 PNMA2 PNPT1 POLD1 POLDIP2 POLDIP3 POLE3 POLE4 POLR1A POLR1C POLR1F POLR2A POLR2B POLR2C POLR2D POLR2E POLR2G POLR2H POLR2I POLR2J POLR2L POLR3C POLR3K POLRMT POP1 POP4 POP5 POP7 POU2F2 PPA1 PPA2 PPFIBP1 PPIA PPIB PPIF PPIH PPIL1 PPIL3 PPIL4 PPM1B PPM1F PPM1G PPP1CA PPP1CC PPP1R9A PPP2CA PPP2R1A PPP2R2A PPP4C PPP6C PPP6R3 PPT1 PRAF2 PRDX1 PRDX2 PRDX3 PRDX4 PRDX6 PREB PRKCSH PRKDC PRKG1 PRKRA PRMT1 PRMT5 PRMT6 PRPF19 PRPF3 PRPF31 PRPF4 PRPF40A PRPF6 PRPF8 PRPH PRPS1 PRPSAP1 PRPSAP2 PRRC2A PRRC2C PSIP1 PSMA1 PSMA2 PSMA3 PSMA4 PSMA5 PSMA6 PSMA7 PSMB1 PSMB2 PSMB3 PSMB4 PSMB5 PSMB6 PSMB7 PSMC1 PSMC2 PSMC3 PSMC4 PSMC5 PSMC6 PSMD1 PSMD11 PSMD12 PSMD13 PSMD14 PSMD2 PSMD3 PSMD4 PSMD6 PSMD7 PSMD8 PSME3 PSMG3 PSPC1 PTBP1 PTCD3 PTP4A1 PTP4A2 PTP4A3 PTPMT1 PTPRK PTRH2 PUF60 PUM1 PUM3 PURA PURB PUS1 PVALB PWP2 PYCR1 PYCR2 PYCR3 QKI QPCT QPCTL QRSL1 RAB11FIP1 RAB1B RAB32 RAB3GAP2 RABEP1 RABGGTB RABIF RABL2B RACK1 RAD21 RAD23B RAD50 RADX RAE1 RALGAPA1 RALY RAN RANBP1 RANBP2 RANGAP1 RAP1GDS1 RAP2C RAPGEF2 RARS1 RARS2 RAVER1 RB1CC1 RBBP4 RBBP5 RBBP7 RBFA RBIS RBM10 RBM14 RBM15 RBM17 RBM22 RBM25 RBM26 RBM27 RBM28 RBM3 RBM33 RBM34 RBM39 RBM4 RBM44 RBM8A RBMX RBX1 RCC1 RCC2 RCL1 RCN1 RCN2 RCOR3 REV3L RFC1 RFC2 RFC3 RFC4 RFC5 RGPD3 RHOG RHOT1 RHOT2 RIF1 RIMOC1 RIMS2 RIOK1 RIOK3 RIPPLY2 RNASEH2C RNF138 RNF5 RNH1 RNPS1 RO60 ROCK1 RPA1 RPA2 RPA3 RPAP1 RPF2 RPL10 RPL10A RPL11 RPL12 RPL13 RPL13A RPL14 RPL15 RPL17 RPL18 RPL18A RPL19 RPL21 RPL22 RPL22L1 RPL23 RPL23A RPL24 RPL26 RPL26L1 RPL27 RPL27A RPL28 RPL29 RPL3 RPL30 RPL31 RPL32 RPL34 RPL35 RPL35A RPL36 RPL37A RPL38 RPL4 RPL5 RPL6 RPL7 RPL7A RPL7L1 RPL8 RPL9 RPLP0 RPLP1 RPLP2 RPN1 RPN2 RPP14 RPP21 RPP25L RPP30 RPP38 RPP40 RPRD1A RPRD1B RPS10 RPS11 RPS12 RPS13 RPS14 RPS15 RPS15A RPS16 RPS17 RPS18 RPS19 RPS19BP1 RPS2 RPS20 RPS21 RPS23 RPS24 RPS25 RPS26 RPS27 RPS27A RPS27L RPS28 RPS29 RPS3 RPS3A RPS4X RPS5 RPS6 RPS6KC1 RPS7 RPS8 RPS9 RPSA RRBP1 RRP1 RRP12 RRP15 RRP1B RRP9 RRS1 RSBN1L RSL1D1 RSL24D1 RSRC2 RSU1 RTCB RTF1 RTL8A RTP3 RTRAF RUFY1 RUVBL1 RUVBL2 RXYLT1 RYR1 S100A8 S100A9 SAE1 SAFB SAFB2 SAMHD1 SAMM50 SAP18 SARNP SART1 SART3 SBSN SCAF8 SCAND3 SCARA3 SCEL SCFD1 SCNM1 SCO1 SCP2 SCRIB SCYL2 SDCBP SDF2L1 SDF4 SDHA SEC11A SEC13 SEC31A SEC61A2 SELENOH SELENOI SELENOK SELENOM SEPSECS SERBP1 SERPINA12 SERPINB12 SERPINB3 SERPINB6 SERPINH1 SET SETDB1 SF1 SF3A1 SF3A3 SF3B1 SF3B2 SF3B3 SF3B4 SF3B5 SF3B6 SFPQ SFXN1 SFXN3 SIRAL1 SIRT1 SKIC3 SKIC8 SKP1 SLAIN2 SLAMF1 SLC16A1 SLC19A2 SLC1A3 SLC1A5 SLC25A1 SLC25A11 SLC25A12 SLC25A13 SLC25A21 SLC25A22 SLC25A3 SLC25A4 SLC25A40 SLC25A5 SLC25A6 SLC2A1 SLC35A4 SLC3A2 SLC6A15 SLC7A5 SLCO4C1 SLFNL1 SLIRP SLTM SMARCA1 SMARCA4 SMARCA5 SMARCB1 SMARCC1 SMARCC2 SMARCE1 SMC1A SMC2 SMC3 SMC4 SMC6 SMCHD1 SMG6 SMNDC1 SMPD4 SMU1 SNAPIN SND1 SNRNP200 SNRNP27 SNRNP40 SNRNP70 SNRPA SNRPA1 SNRPB2 SNRPC SNRPD1 SNRPD2 SNRPD3 SNRPE SNRPF SNRPG SNRPN SNU13 SNW1 SNX18 SNX3 SOD1 SON SOS2 SOX14 SPAG7 SPAG9 SPATA31C2 SPIN1 SPINDOC SPINK5 SPNS1 SPO11 SPOUT1 SPTAN1 SPTBN1 SPTLC1 SPTY2D1 SRBD1 SRP14 SRP19 SRP54 SRP68 SRP72 SRP9 SRPK1 SRPRB SRR SRRM2 SRRT SRSF1 SRSF10 SRSF11 SRSF2 SRSF3 SRSF5 SRSF6 SRSF7 SRSF9 SSB SSBP1 SSR1 SSR3 SSR4 SSRP1 ST13 STAG2 STAMBPL1 STAU1 STIP1 STK25 STK33 STK38 STK38L STK39 STMN1 STOML2 STRAP STRBP STRN4 STUB1 STX17 STX18 SUB1 SUCLA2 SUCLG1 SUGP2 SUMO3 SUN2 SUPT16H SUPT6H SV2A SYCE1L SYF2 SYMPK SYNCRIP SYNJ2BP-COX16 TACC3 TACO1 TAF10 TAF15 TAF4 TAF9 TAGLN2 TAOK3 TARBP2 TARDBP TARS1 TARS2 TARS3 TBC1D10B TBC1D2 TBC1D4 TBCA TBL2 TBL3 TBP TBX22 TCEA1 TCERG1 TCIM TCOF1 TCP1 TCP11L1 TDRD6 TECPR2 TECR TELO2 TENM1 TESK2 TEX10 TFAM TFG TFRC THOC2 THOC6 THRAP3 THUMPD1 THUMPD3 TIMM13 TIMM17B TIMM21 TIMM23 TIMM44 TIMM50 TIMM8B TIMMDC1 TIPE1 TJP1 TLE3 TLL2 TMBIM6 TMEM109 TMEM11 TMEM126A TMEM214 TMEM33 TMEM39B TMEM43 TMEM70 TMOD3 TMPO TMTC1 TMX3 TNPO1 TNPO3 TOM1L1 TOMM20 TOMM22 TOMM34 TOP1 TOP2A TOP2B TOR1AIP1 TOR1AIP2 TP53 TP53I11 TPD52L1 TPGS2 TPH2 TPI1 TPM3 TPP1 TPR TRA2A TRA2B TRABD TRAF2 TRAFD1 TRAK1 TRAP1 TRAPPC3 TRAPPC5 TRIM2 TRIM21 TRIM23 TRIM25 TRIM26 TRIM28 TRIM3 TRIP12 TRIP13 TRMT10C TRMT112 TRMT6 TRMT61A TSLIG3A TSN TSNAX TSR1 TTC13 TTC8 TTF1 TTN TUBA1A TUBA1B TUBA1C TUBA4A TUBAL3 TUBB TUBB2A TUBB2B TUBB3 TUBB4A TUBB4B TUBB6 TUBB8 TUFM TUT1 TXN TXNDC5 TXNDC9 TXNL4B U2AF1 U2AF2 U2SURP UBA1 UBAC2 UBAP2L UBE2I UBE2L3 UBE2M UBE2N UBE2O UBE2S UBE3C UBL4A UBTF UCHL3 UCK2 UFL1 UGGT1 UGGT2 UGT2B11 UMPS UNC119B UNC45A UPF1 UPF3B UQCC3 UQCC5 UQCR10 UQCRC1 UQCRC2 UQCRHL UQCRQ URGCP USO1 USP15 USP24 USP39 USP7 USP9X UTP14A UTP15 VARS1 VCP VDAC1 VDAC2 VDAC3 VEGFD VIL1 VIM VIRMA VMA21 VPS4A VRK1 VSNL1 VTN WDR12 WDR3 WDR36 WDR43 WDR5 WDR64 WDR77 WDR82 WIZ WRAP53 WSB1 WTAP XPNPEP3 XPO1 XPO5 XPO7 XPOT XRCC5 XRCC6 XRN2 YBX1 YBX3 YTHDC2 YTHDF2 YWHAB YWHAE YWHAG YWHAH YWHAQ YWHAZ YY1 ZC3H11A ZC3H15 ZC3H4 ZC3H8 ZC3HAV1 ZC3HAV1L ZCCHC17 ZFP57 ZG16B ZNF10 ZNF148 ZNF157 ZNF181 ZNF222 ZNF24 ZNF311 ZNF326 ZNF337 ZNF512 ZNF541 ZNF593 ZNF626 ZNF706 ZNF711 ZNG1A ZNRF2 ZW10 ZWILCH

Column: KAUP_A_2281128_SM6076.xlsx-proteins_HIV_seq_and_humanDB-Unnamed_4; KAUP_A_2281128_SM6076.xlsx-proteins-Unnamed_4
Genes (1899): AAMDC AAR2 AARS2 AATF ABCA6 ABCC1 ABCD3 ABCE1 ABCF1 ABHD12 ABI3 ABRAXAS1 ACAD11 ACADM ACADSB ACAP2 ACAT1 ACAT2 ACIN1 ACLY ACOT13 ACOT8 ACTB ACTG1 ACTL6A ACTR1A ACTR1B ACYP1 ADAMTS16 ADAR ADD1 ADGRL3 ADI1 ADO ADPRH AFG3L2 AGK AGTPBP1 AHI1 AHSA1 AIFM1 AIMP1 AIMP2 AIP AKAP8L ALB ALDH18A1 ALDH1A2 ALDH1L1 ALDH1L2 ALDOA ALKBH5 ALX1 ALYREF AMOT AMPD2 ANK3 ANKFY1 ANKRD12 ANKRD26 ANKRD36C ANP32A ANP32B ANP32E ANXA1 AP1B1 AP2B1 AP2S1 AP3B1 AP3D1 AP3S1 APEX1 API5 APLP2 APOD APOL2 ARCN1 ARF3 ARF4 ARF5 ARF6 ARG1 ARHGAP24 ARID1A ARL1 ARL10 ARL11 ARL3 ARLN ARMC3 ARMC6 ARPC3 ASF1A ASL ASNS ASPH ATAD3A ATAD3B ATL3 ATOX1 ATP11B ATP12A ATP1A1 ATP1B3 ATP2A2 ATP5F1A ATP5F1B ATP5F1C ATP5F1D ATP5IF1 ATP5ME ATP5MF ATP5MF-PTCD1 ATP5MG ATP5MK ATP5PB ATP5PD ATP5PF ATP5PO ATP6AP2 ATP6V1A ATRX ATXN10 ATXN2L AZGP1 B3GALNT2 BABAM2 BACH1 BANF1 BAZ1A BAZ1B BAZ2B BCAS2 BCKDHA BCKDHB BCKDK BCLAF1 BEND3 BEND4 BID BLMH BLOC1S2 BLTP2 BMP15 BMS1 BOP1 BRAT1 BRI3BP BRIX1 BSG BTF3 BTF3L4 BUB3 BUD23 BUD31 BYSL BZW1 C11orf68 C11orf98 C18orf54 C1QBP C2CD4C C3 C6 C6orf120 C7orf25 C7orf57 C8orf33 CABCOCO1 CACNA1A CACNA1C CACNA1D CACNA2D1 CACYBP CAD CALCOCO1 CALD1 CALML3 CALML5 CALU CAMK2D CAMSAP3 CAND1 CAND2 CANX CAPRIN1 CAPZA1 CAPZA2 CAPZB CASP14 CASR CBFA2T2 CBR1 CBX3 CBX4 CCAR1 CCAR2 CCDC124 CCDC18 CCDC47 CCDC86 CCDC97 CCER2 CCT2 CCT3 CCT4 CCT5 CCT6A CCT7 CCT8 CD2BP2 CD320 CDC123 CDC20 CDC42 CDC42EP1 CDC5L CDC73 CDCA5 CDCA8 CDH2 CDIPT CDK13 CDK16 CDK18 CDK5 CDK9 CDKN2A CDV3 CEBPD CEBPZ CELF1 CENPE CENPT CENPV CEP170 CFAP20 CFAP210 CFAP99 CFL1 CFL2 CGGBP1 CGNL1 CHAMP1 CHCHD1 CHCHD3 CHCHD4 CHD3 CHERP CHID1 CHMP2A CHMP2B CHMP4B CHMP7 CHST3 CHTOP CIAO2B CIP2A CIRBP CISD1 CISD2 CISD3 CKAP4 CKAP5 CKB CKMT1A CKS1B CLASP2 CLN5 CLNS1A CLPB CMAS CMC1 CMC2 CNBP CNIH4 CNKSR3 CNP COA3 COA6 COBL COIL COLGALT1 COMMD4 COMMD9 COPA COPB1 COPB2 COPE COPG1 COPG2 COPS2 COPS4 COPS8 COPZ1 COQ5 COQ8A COX17 COX4I1 COX5A COX5B COX6B1 COX6C COX7A2 COXFA4 COXFA4L2 CPB1 CPNE7 CPSF3 CPSF6 CPSF7 CPVL CRB1 CRIPT CRKL CS CSDE1 CSE1L CSNK2A2 CSRP2 CSTA CSTB CSTF1 CSTF3 CTNNA1 CTNNA2 CTPS1 CTSA CTTN CUL7 CUTA CYB5R2 CYC1 CYCS CYFIP1 CYP19A1 CYP1A1 CYP46A1 DAD1 DAP3 DARS1 DAZAP1 DBN1 DCAF1 DCAF7 DCD DCTN2 DCTN3 DCTN4 DCTN5 DCTPP1 DCUN1D5 DDA1 DDB1 DDOST DDX1 DDX10 DDX17 DDX18 DDX20 DDX21 DDX23 DDX24 DDX27 DDX39A DDX42 DDX46 DDX47 DDX5 DDX50 DDX6 DEK DENND1B DENR DHCR7 DHRS7 DHRS7B DHX15 DHX16 DHX30 DHX36 DHX38 DHX9 DIABLO DIAPH1 DICER1 DIMT1 DIS3 DIS3L2 DKC1 DMD DNAAF5 DNAH10 DNAJA1 DNAJA2 DNAJA3 DNAJB1 DNAJB11 DNAJB12 DNAJB6 DNAJC10 DNAJC11 DNAJC13 DNAJC19 DNAJC7 DNAJC8 DNAJC9 DNALI1 DNMT1 DNTTIP2 DOCK7 DPH6 DPM1 DPM3 DPYSL5 DRG1 DSC1 DSG1 DSG2 DSP DSTN DTNA DUSP12 DUSP4 DUT DYNLL1 EARS2 EBNA1BP2 EDF1 EEF1A2 EEF1B2 EEF1D EEF1G EEF2 EFTUD2 EGLN3 EHMT2 EIF1 EIF1AD EIF1B EIF2B1 EIF2B2 EIF2B3 EIF2B4 EIF2B5 EIF2S1 EIF2S2 EIF3A EIF3B EIF3D EIF3E EIF3F EIF3G EIF3H EIF3I EIF3K EIF3L EIF3M EIF4A3 EIF4B EIF4E EIF4E2 EIF4G1 EIF4H EIF5 EIF5B EIF6 ELAVL1 ELAVL2 ELOA ELOB ELOF1 EMC2 EMC4 EMC6 EMD ENAH ENO1 ENY2 EPRS1 EPS15 ERAL1 ERBIN ERH ERLIN2 ERP44 ESF1 ESYT2 EWSR1 EXOC1 EXOC3 EXOC5 EXOG EXOSC10 EXOSC2 EXOSC3 EXOSC4 EXOSC6 EXOSC7 EXOSC8 EXOSC9 FAABTP FABP5 FADD FAF2 FAM120B FAM216B FAM32A FAM50A FAM76A FANCI FARSA FARSB FASN FASTKD5 FAU FBL FBXO21 FEN1 FEZ1 FHL1 FIP1L1 FKBP2 FKBP3 FKBP5 FLG FLG2 FLII FLNA FLNB FLOT1 FMR1 FOXG1 FRG1 FTH1 FTL FTSJ3 FUBP3 FUS FXR1 FXR2 FYCO1 G3BP1 G3BP2 GABARAPL2 GALK1 GALNTL5 GANAB GAPDH GAPVD1 GART GATAD2A GATC GBP5 GCDH GCLM GCN1 GDAP1 GDI1 GEMIN4 GEMIN5 GEMIN6 GEMIN7 GET4 GFER GGH GGT7 GIGYF2 GLB1 GLO1 GLRX GLRX3 GLRX5 GLYR1 GMDS GMPS GNAS GNG12 GNG4 GNL3 GNL3L GOLGA2 GOLGA6L2 GORAB GOT2 GPATCH11 GPD1L GPN1 GPN2 GPN3 GPS1 GPX4 GRHL2 GRID2 GRIP1 GRSF1 GRWD1 GSAP GSTK1 GSTP1 GTF2B GTF2F1 GTF2F2 GTF2H4 GTF2H5 GTF2I GTF3C3 GTF3C6 GTPBP1 GTPBP10 GTPBP4 GTSE1 H1-10 H1-2 H2BC1 H4C1 HACD3 HADHA HADHB HAUS3 HAUS6 HAX1 HBA1 HBS1L HCFC1 HDGFL3 HDHD5 HECTD1 HERC1 HEXIM1 HGH1 HIGD1A HKDC1 HMG20A HMGB1 HMGB2 HNRNPA0 HNRNPA2B1 HNRNPA3 HNRNPAB HNRNPC HNRNPD HNRNPDL HNRNPF HNRNPH1 HNRNPH2 HNRNPH3 HNRNPK HNRNPL HNRNPM HNRNPR HNRNPU HNRNPUL1 HOMER1 HOXD13 HP1BP3 HPRT1 HRH4 HRNR HSD17B10 HSD17B12 HSP90AA1 HSP90AB1 HSP90B1 HSPA4 HSPA4L HSPA5 HSPA8 HSPA9 HSPBP1 HSPD1 HSPE1 HSPH1 HTATSF1 HYOU1 IARS1 IBA57 ICE2 IDE IDH1 IDH2 IDH3B IFI16 IFIT5 IFT22 IFT81 IGF2BP1 IGF2BP2 IGF2BP3 IK IKBIP IL18RAP IL1R1 IL32 IL37 ILF2 ILF3 IMMP2L IMMT IMP3 IMP4 IMPDH2 INTS14 IPO11 IPO4 IPO5 IPO7 IPO8 IPO9 IQGAP1 IRAK1 IRS4 ISCA1 ISCA2 ISCU ITGA5 ITGB1 ITPK1 ITPKA ITPRIP IVD IVNS1ABP IWS1 JAK1 JUN JUP KARS1 KATNAL2 KBTBD7 KCNH4 KCNH8 KCTD13 KDM1A KDM5B KHDRBS1 KHSRP KIAA0753 KIAA1614 KIF14 KIF15 KIF23 KIF27 KIF2A KIF5B KLC1 KLHL17 KLK6 KNOP1 KPNA1 KPNA2 KPNA3 KPNA4 KPNB1 KRI1 KRR1 KRT1 KRT10 KRT13 KRT14 KRT16 KRT17 KRT18 KRT19 KRT2 KRT3 KRT4 KRT5 KRT6A KRT6C KRT75 KRT78 KRT9 KRTCAP2 KTN1 L1TD1 LACTB LAMP2 LAMP3 LAMTOR4 LANCL2 LAP3 LARP1 LARP4 LARP7 LARS1 LAS1L LASP1 LBR LDHA LDHB LENG1 LEO1 LEP LGALS2 LHX1 LIG3 LIMA1 LIMD2 LMAN1 LMNA LMNB1 LMNB2 LMO3 LPCAT1 LRPAP1 LRPPRC LRRC1 LRRC47 LRRC59 LSG1 LSM14A LSM14B LSM2 LSM3 LSM4 LSM5 LSM6 LSM7 LSM8 LTBP1 LTF LUC7L LUC7L2 LUC7L3 LYAR LYZ LZTFL1 MACROD2 MACROH2A1 MACROH2A2 MAGED2 MAGEF1 MAGEL2 MAGOHB MAK16 MANF MAP2K2 MAP3K11 MAP4 MAP7 MAP7D2 MAP7D3 MARCKS MASP1 MAST1 MAT2A MAT2B MATCAP2 MATR3 MAZ MBD3 MCAT MCM2 MCM3 MCM4 MCM5 MCM6 MCM7 MCTS1 MCU MDC1 MDH2 MED15 MED30 MEPCE METAP1 METTL1 METTL13 METTL14 METTL16 MFAP1 MGARP MGST3 MICOS13 MIF MIMS1 MKI67 MLEC MMACHC MMGT1 MMS19 MOGS MON2 MORF4L2 MOV10 MPG MPHOSPH10 MRE11 MRGBP MRPL11 MRPL12 MRPL13 MRPL14 MRPL16 MRPL17 MRPL18 MRPL22 MRPL23 MRPL27 MRPL3 MRPL32 MRPL37 MRPL40 MRPL41 MRPL43 MRPL48 MRPL49 MRPL50 MRPL53 MRPL54 MRPL55 MRPL57 MRPL58 MRPS10 MRPS11 MRPS12 MRPS14 MRPS16 MRPS18B MRPS2 MRPS21 MRPS22 MRPS23 MRPS24 MRPS25 MRPS26 MRPS27 MRPS28 MRPS31 MRPS33 MRPS34 MRPS35 MRPS5 MRPS6 MRPS7 MRPS9 MRTO4 MSH2 MSI1 MSI2 MSRB2 MT-ATP6 MT-ATP8 MT-CO2 MT-ND3 MTA1 MTA2 MTCH2 MTDH MTHFD1 MTHFD1L MTHFD2 MTPN MTREX MUSK MVP MYBBP1A MYBPC1 MYH10 MYH11 MYH14 MYH9 MYL6 NABP1 NACA NADK NAMPT NAP1L1 NAP1L4 NAPA NARS2 NASP NAT10 NBPF3 NCAPD2 NCAPG NCAPH NCBP1 NCBP2 NCBP2AS2 NCLN NCOA7 NCOR1 NCSTN NDUFA10 NDUFA11 NDUFA12 NDUFA13 NDUFA2 NDUFA3 NDUFA5 NDUFA6 NDUFA7 NDUFA8 NDUFA9 NDUFAB1 NDUFAF3 NDUFAF4 NDUFB1 NDUFB10 NDUFB11 NDUFB3 NDUFB4 NDUFB6 NDUFB7 NDUFB8 NDUFB9 NDUFS1 NDUFS2 NDUFS3 NDUFS4 NDUFS5 NDUFS6 NDUFS7 NDUFS8 NDUFV1 NDUFV2 NEDD9 NEFM NELFB NEMF NFAT5 NHP2 NIFK NIP7 NIPA1 NIPSNAP1 NIPSNAP2 NKRF NME1 NME3 NME4 NME5 NMRAL1 NNT NOB1 NOC2L NOC3L NOC4L NOL11 NOL6 NOLC1 NONO NOP10 NOP14 NOP2 NOP56 NOP58 NOSIP NPM1 NPM3 NRDC NSDHL NSF NSMCE3 NT5DC2 NTHL1 NTPCR NUBPL NUCKS1 NUCLEOLIN NUDT12 NUDT21 NUMA1 NUP107 NUP133 NUP153 NUP155 NUP160 NUP205 NUP35 NUP37 NUP43 NUP62 NUP85 NUP93 NUP98 NVL NXF1 OAS2 OAT OBI1 OBSCN OLA1 OPHN1 OR14J1 OR4D5 ORMDL3 OSBPL8 OSGEP OSTC OTOF OTUB1 OTUD3 P2RX6 P4HA1 P4HB PA2G4 PABPC1 PABPC4 PABPN1 PAF1 PAH PAICS PAK6 PALM2AKAP2 PALS1 PARD3 PARP1 PBDC1 PBK PBRM1 PC PCBP1 PCBP2 PCDH15 PCNA PCNT PCOLCE PCSK2 PDAP1 PDCD11 PDCD2 PDCD5 PDCD6 PDE12 PDE6D PDIA3 PDIA5 PDIA6 PDLIM1 PDLIM2 PDLIM3 PDLIM5 PDS5A PDS5B PDSS2 PEAK1 PELO PELP1 PET100 PFDN1 PFDN2 PFDN5 PFDN6 PFKFB3 PFKL PFKP PFN1 PFN2 PGAM5 PHAX PHB1 PHB2 PHF5A PHF6 PHGDH PHLPP2 PIGK PIGS PIN1 PIN4 PINX1 PIP PIP4K2C PKM PKP1 PKP3 PLEKHA8 PLOD1 PLS3 PNMA2 PNPT1 POLD1 POLDIP2 POLE3 POLE4 POLR1A POLR1C POLR1F POLR2A POLR2B POLR2C POLR2D POLR2E POLR2G POLR2H POLR2I POLR2J POLR2L POLR3C POLR3K POLRMT POP1 POP4 POP5 POP7 POU2F2 PPA1 PPA2 PPFIBP1 PPIA PPIB PPIF PPIH PPIL1 PPIL3 PPIL4 PPM1B PPM1F PPM1G PPP1CC PPP1R9A PPP4C PPP6C PPP6R3 PPT1 PRAF2 PRDX1 PRDX2 PRDX3 PRDX4 PRDX6 PREB PRKCSH PRKDC PRKG1 PRKRA PRMT1 PRMT5 PRMT6 PRPF19 PRPF3 PRPF31 PRPF4 PRPF40A PRPF6 PRPF8 PRPH PRPSAP1 PRPSAP2 PRRC2A PRRC2C PSIP1 PSMA1 PSMA2 PSMA3 PSMA4 PSMA5 PSMA6 PSMB1 PSMB2 PSMB3 PSMB4 PSMB5 PSMB6 PSMB7 PSMC1 PSMC2 PSMC3 PSMC4 PSMC5 PSMC6 PSMD1 PSMD11 PSMD12 PSMD13 PSMD14 PSMD2 PSMD3 PSMD6 PSMD7 PSMD8 PSME3 PSMG3 PSPC1 PTBP1 PTCD3 PTP4A1 PTP4A2 PTP4A3 PTPMT1 PTPRK PTRH2 PUF60 PUM1 PUM3 PURA PURB PUS1 PVALB PWP2 PYCR1 PYCR2 PYCR3 QKI QPCT QPCTL QRSL1 RAB11FIP1 RAB32 RAB3GAP2 RABEP1 RABGGTB RABIF RACK1 RAD21 RAD23B RAD50 RADX RAE1 RALGAPA1 RALY RAN RANBP1 RANBP2 RANGAP1 RAP1GDS1 RAPGEF2 RARS1 RARS2 RAVER1 RB1CC1 RBBP4 RBBP5 RBBP7 RBFA RBIS RBM10 RBM14 RBM15 RBM17 RBM22 RBM25 RBM26 RBM27 RBM28 RBM3 RBM33 RBM34 RBM39 RBM44 RBM8A RBX1 RCC1 RCC2 RCL1 RCN1 RCN2 RCOR3 REV3L RFC1 RFC2 RFC3 RFC4 RFC5 RHOG RHOT1 RHOT2 RIF1 RIMOC1 RIMS2 RIOK1 RIOK3 RIPPLY2 RNASEH2C RNF138 RNF5 RNH1 RNPS1 RO60 ROCK1 RPA1 RPA2 RPA3 RPAP1 RPF2 RPL10 RPL10A RPL11 RPL12 RPL13 RPL14 RPL15 RPL18 RPL18A RPL19 RPL21 RPL22 RPL22L1 RPL23 RPL23A RPL24 RPL26 RPL26L1 RPL27 RPL27A RPL28 RPL29 RPL3 RPL30 RPL31 RPL32 RPL34 RPL35 RPL35A RPL36 RPL37A RPL38 RPL4 RPL5 RPL6 RPL7 RPL7A RPL7L1 RPL8 RPL9 RPLP1 RPLP2 RPN1 RPN2 RPP14 RPP25L RPP30 RPP38 RPP40 RPRD1A RPRD1B RPS11 RPS12 RPS13 RPS14 RPS15 RPS15A RPS16 RPS17 RPS18 RPS19 RPS19BP1 RPS2 RPS20 RPS21 RPS23 RPS24 RPS25 RPS27 RPS27L RPS28 RPS29 RPS3 RPS3A RPS4X RPS5 RPS6 RPS6KC1 RPS7 RPS8 RPS9 RPSA RRBP1 RRP1 RRP12 RRP15 RRP1B RRP9 RRS1 RSBN1L RSL1D1 RSL24D1 RSRC2 RSU1 RTCB RTF1 RTP3 RTRAF RUFY1 RUVBL1 RUVBL2 RXYLT1 RYR1 S100A8 S100A9 SAE1 SAFB SAFB2 SAMHD1 SAMM50 SAP18 SARNP SART1 SART3 SBSN SCAF8 SCAND3 SCARA3 SCEL SCFD1 SCNM1 SCO1 SCP2 SCRIB SCYL2 SDCBP SDF2L1 SDF4 SDHA SEC11A SEC13 SEC31A SELENOI SELENOK SELENOM SEPSECS SERBP1 SERPINA12 SERPINB12 SERPINB6 SERPINH1 SETDB1 SF1 SF3A1 SF3A3 SF3B1 SF3B2 SF3B3 SF3B4 SF3B5 SF3B6 SFPQ SFXN1 SFXN3 SIRAL1 SIRT1 SKIC3 SKIC8 SKP1 SLAIN2 SLAMF1 SLC16A1 SLC19A2 SLC1A3 SLC1A5 SLC25A1 SLC25A11 SLC25A12 SLC25A13 SLC25A21 SLC25A22 SLC25A3 SLC25A4 SLC25A40 SLC25A5 SLC25A6 SLC2A1 SLC35A4 SLC3A2 SLC6A15 SLC7A5 SLCO4C1 SLFNL1 SLIRP SLTM SMARCA1 SMARCA5 SMARCB1 SMARCC1 SMARCC2 SMARCE1 SMC1A SMC2 SMC3 SMC4 SMC6 SMCHD1 SMG6 SMNDC1 SMPD4 SMU1 SNAPIN SND1 SNRNP200 SNRNP27 SNRNP70 SNRPA SNRPA1 SNRPB2 SNRPC SNRPD1 SNRPD2 SNRPD3 SNRPE SNRPF SNU13 SNW1 SNX18 SNX3 SOD1 SON SOS2 SPAG7 SPAG9 SPINDOC SPINK5 SPNS1 SPO11 SPOUT1 SPTAN1 SPTBN1 SPTLC1 SPTY2D1 SRBD1 SRP14 SRP19 SRP54 SRP68 SRP72 SRP9 SRPK1 SRPRB SRR SRRM2 SRRT SRSF1 SRSF11 SRSF2 SRSF3 SRSF5 SRSF6 SRSF7 SRSF9 SSB SSBP1 SSR1 SSR3 SSR4 SSRP1 STAG2 STAMBPL1 STAU1 STIP1 STK33 STK38 STK38L STK39 STOML2 STRAP STRBP STRN4 STUB1 STX17 STX18 SUB1 SUCLA2 SUCLG1 SUGP2 SUN2 SUPT16H SUPT6H SV2A SYCE1L SYF2 SYMPK SYNCRIP TACC3 TACO1 TAF10 TAF15 TAF4 TAGLN2 TARBP2 TARDBP TARS1 TARS2 TARS3 TBC1D10B TBC1D2 TBC1D4 TBCA TBL2 TBL3 TBX22 TCEA1 TCERG1 TCIM TCOF1 TCP1 TCP11L1 TDRD6 TECPR2 TECR TELO2 TENM1 TESK2 TEX10 TFAM TFG TFRC THOC2 THOC6 THRAP3 THUMPD1 THUMPD3 TIMM13 TIMM17B TIMM21 TIMM44 TIMM50 TIMM8B TIMMDC1 TIPE1 TJP1 TLL2 TMBIM6 TMEM109 TMEM11 TMEM126A TMEM214 TMEM33 TMEM39B TMEM43 TMEM70 TMOD3 TMPO TMTC1 TMX3 TNPO1 TNPO3 TOM1L1 TOMM20 TOMM22 TOMM34 TOP1 TOP2A TOP2B TOR1AIP1 TOR1AIP2 TP53 TP53I11 TPD52L1 TPGS2 TPH2 TPI1 TPP1 TPR TRA2A TRA2B TRABD TRAF2 TRAFD1 TRAK1 TRAP1 TRAPPC3 TRAPPC5 TRIM2 TRIM21 TRIM23 TRIM25 TRIM26 TRIM28 TRIM3 TRIP12 TRIP13 TRMT10C TRMT112 TRMT6 TRMT61A TSLIG3A TSN TSR1 TTC13 TTC8 TTF1 TTN TUBA1B TUBA1C TUBA4A TUBAL3 TUBB TUBB2A TUBB2B TUBB3 TUBB4A TUBB4B TUBB6 TUBB8 TUFM TUT1 TXN TXNDC5 TXNDC9 TXNL4B U2AF2 U2SURP UBA1 UBAC2 UBAP2L UBE2I UBE2L3 UBE2M UBE2O UBE2S UBE3C UBL4A UBTF UCHL3 UCK2 UFL1 UGGT1 UGGT2 UGT2B11 UMPS UNC119B UNC45A UPF1 UPF3B UQCC3 UQCC5 UQCR10 UQCRC1 UQCRC2 UQCRQ URGCP USO1 USP15 USP24 USP39 USP7 UTP15 VARS1 VCP VDAC1 VDAC2 VDAC3 VEGFD VIL1 VIM VIRMA VMA21 VPS4A VRK1 VSNL1 VTN WDR12 WDR3 WDR36 WDR43 WDR5 WDR64 WDR77 WDR82 WIZ WRAP53 WSB1 WTAP XPNPEP3 XPO1 XPO5 XPO7 XPOT XRCC5 XRCC6 XRN2 YBX1 YBX3 YTHDC2 YTHDF2 YWHAB YWHAE YWHAG YWHAH YWHAQ YWHAZ ZC3H11A ZC3H15 ZC3H4 ZC3H8 ZC3HAV1 ZC3HAV1L ZCCHC17 ZFP57 ZG16B ZNF10 ZNF148 ZNF157 ZNF181 ZNF222 ZNF24 ZNF311 ZNF326 ZNF337 ZNF512 ZNF541 ZNF593 ZNF626 ZNF706 ZNF711 ZNRF2 ZW10 ZWILCH
